Paper: PMC8592887
Gene lists read by software from the paper's tables and supplementary files (Rummagene). Names were converted to human gene symbols, whatever the organism studied; row order is not kept.

Column: main.nxml--Datasets
Caption: infected and healthy cases, respectively. The detailed information of multi-center datasets is given in **Table 2**  Detailed information of the multi-center datasets from which we collected our datasetD1D2D3D4D5D6D7D8D9D10Total
Genes (6): ACKR2, CENPX, DIO2, DIO3, MAB21L3, UBA7
